Source: Rummagene, which extracts columns of genes from supplementary tables. Genes are given as human symbols even where the study used another organism, and not in the table's order.

Genes (6): KRAS ALK RET EGFR GZMM ROS1
Column: NIHMS1631009-supplement-04.docx-0-Genetic_Alteration_n
Caption: We first compared baseline molecular characteristics across cohorts (Figure 1B, **supplementary Table S2**)

Paper: PMC7545963
